Paper: PMC5954986
Gene lists read by software from the paper's tables and supplementary files (Rummagene). Names were converted to human gene symbols, whatever the organism studied; row order is not kept.

Column: v1.xml-Table_1-Isoenzyme
Genes (9): UGT1A9, UGT1A10, UGT1A1, UGT1A8, UGT1A4, UGT2B7, UGT1A3, UGT1A6, UGT2B15
